Source: Rummagene, which extracts columns of genes from supplementary tables. Genes are given as human symbols even where the study used another organism, and not in the table's order.

Genes (7): GAPDH NFE2L2 NLRP3 DBT GCSH SLC31A1 PDHA1
Column: medi-103-e39176-s001.docx-0-Gene

Paper: PMC11296415
